Paper: PMC10840262
Gene lists read by software from the paper's tables and supplementary files (Rummagene). Names were converted to human gene symbols, whatever the organism studied; row order is not kept.

Column: 13073_2024_1298_MOESM1_ESM.docx-1-Gene
Genes (13): AK5, BRCA2, CHRNA2, CLPTM1L, MPZL2, MSH5, MTAP, NRG1, SECISBP2L, SEMA6D, TERT, TP63, WNK1

Column: 13073_2024_1298_MOESM1_ESM.docx-2-Gene
Genes (16): AK5, BRCA2, CHRNA2, CHRNA3, CHRNA5, CLPTM1L, CYP2A6, MPZL2, MSH5, MTAP, NRG1, SECISBP2L, SEMA6D, TERT, TP63, WNK1
